Paper: PMC10850197
Source: Rummagene, which extracts columns of genes from supplementary tables. Genes are given as human symbols even where the study used another organism, and not in the table's order.

Column: 11033_2024_Article_9255.nxml-Table_1-Gene
Genes (7): ADAMTSL1, ADAMTSL2, ADAMTSL3, ADAMTSL4, ADAMTSL5, PAPLN, THSD4
